Source: Rummagene, which extracts columns of genes from supplementary tables. Genes are given as human symbols even where the study used another organism, and not in the table's order.

Genes (5): CDX2, MAP1LC3B, NANOG, POU5F1, SOX2
Column: pone.0314176.s001.docx-0-Symbol_Gene

Paper: PMC12036934
